Paper: PMC5935461
Gene lists read by software from the paper's tables and supplementary files (Rummagene). Names were converted to human gene symbols, whatever the organism studied; row order is not kept.

Column: NIHMS962087-supplement-2.xlsx-Genes-Genes; NIHMS962087-supplement-4.xlsx-Sheet1-Genes; NIHMS962087-supplement-5.xlsx-Sheet1-Unnamed_0; NIHMS962087-supplement-3.xlsx-Sheet1-Genes
Caption: ovarian cancer genes whose deletion occurred with high frequency in these studies (Figure 1A; **Table S1**)
Genes (613): ZNF395, NEFM, GPBP1, ZNF738, REXO2, PRIM2, ASAH1, COMMD10, RECQL5, TRIM36, KCNN2, ATP6V1B2, RNF152, GTF2H4, NOTCH2, DCPS, INTS9, MNAT1, TMED7, ERCC6, CAMK4, ZFYVE16, NUDT1, CENPH, CEP164, CTNS, OIP5, FANCE, CCAR2, BTF3, SLCO4C1, SNAP23, GCNT4, GTF2B, AP3B1, RB1, SH3GL2, NABP2, CDH3, CHAMP1, ARID1A, BET1L, ADGRV1, HINFP, RHD, FANCD2, ATM, XAB2, CSMD1, SLC12A2, PTGR3, BRIP1, BUD13, EXTL3, CMYA5, MTMR9, SLC66A2, DHFR2, NECAB2, SIRT3, PDE8B, AASDHPPT, ELAVL2, XPA, PARP2, TRAPPC8, MED17, MSH2, FNTA, SRP19, PIK3R1, RECQL, HERC2, TXNL4A, ARHGAP11B, XPC, MICU2, POLE, HSPA8, PPP1R3B, RIC8A, KAT6A, EPB41L4A, SLC20A2, ATR, CNDP2, CYB5A, PROSER1, COG6, SNX24, UBE3A, NCOR1, ARHGAP11A, AGA, RAD51B, RRM2B, ZNF474, PTS, PNMA2, KDM1A, MRE11, ARID1B, NDUFAF1, EBF2, ANKRD11, EHD4, GRAMD2B, CTSB, UPF3A, POLN, SV2C, LONRF1, BRCA2, IFT74, DDX47, NRN1L, NEIL3, BIN3, INTS10, DCP2, PLPP2, CDK7, MAP3K13, CHMP7, F2R, FNBP1L, ALKBH3, PLA2G4B, POLL, FBXO15, POFUT3, MBP, MAN2A1, FANCC, SPTBN5, PRR16, PTCD2, CHAF1A, RASA1, STARD4, SUCLA2, ELP3, NDN, GTF2F2, RNF214, ZNF236, SMN1, UBAP1, LRP1B, ATAD1, DYNC1LI2, ARCN1, TGDS, FBXL17, KBTBD11, TP53BP1, CNDP1, DCHS2, DDB1, RIPOR1, SCAMP1, DCLRE1C, RBBP8, CYB5B, ERCC5, MLH3, AQR, MPG, OGG1, FEM1C, RAD51, CENATAC, NFATC1, CLN8, MCC, XRCC5, CNOT7, GLG1, TMEM171, PCM1, TAF9, MMS19, CXADR, OCA2, MAST4, AK3, MUTYH, MTAP, ANGPTL5, GTPBP6, NHEJ1, RAD9A, ZNF182, EBPL, CIMAP1A, REV3L, ERICH1, TNKS, FAM3A, PRKDC, TRAPPC1, DLGAP2, FANCI, DEF8, AGPAT5, ASAP3, POLM, MTMR10, MGMT, CCDC102A, MUS81, ERCC1, CDH1, MBD4, NADSYN1, TPT1, CERT1, SLC30A5, DLAT, SLCO6A1, CUL4A, PAM, HELQ, TBX3, BTNL3, MCCC2, POLD1, FHIP2B, SDHD, PJA2, ERCC4, HACE1, LPAR6, ENC1, TP53, PMS1, EXOSC8, ARRDC3, AGGF1, SLX1B, SERINC5, NEIL2, RPAP1, WDR36, GALC, RBM11, NDEL1, SLC71A2, PHF11, BLM, RAD51D, SEMA6A, REEP5, BNIP3L, MPLKIP, XRCC2, CHST5, WRN, PPP3CC, R3HCC1, ERCC3, CDC16, TNPO1, DMGDH, SUPT20H, SPRYD7, SIDT2, DOCK5, ATG12, FAAP24, EIF4A1, GEN1, KMT2C, CSNK1G3, RAD23A, PPIC, ARSB, LTK, SERF1A, RAD23B, DHRS7C, ANKRD12, RECQL4, FANCF, APBA2, RAD1, XRCC4, SORBS3, DMRTA1, THBS4, FDFT1, FCSK, SPSB3, CETN3, DCLRE1A, TBCA, UTP15, TFDP1, NBN, MRPS31, IQGAP2, NEIL1, YTHDC2, PSD3, PMS2, FHIT, CHRFAM7A, CDRT4, SNX2, APC, FANCL, CDKN2B, PRKN, GTF2H5, ATMIN, LEPROTL1, NSF, KCTD9, ERCC8, LIG1, UBB, NIPA2, F2RL1, STK11, CDC40, FSTL5, FANCA, SETMAR, DTWD2, ZNF407, CETN2, NAIP, ZBED1, GOLGA8A, ACOT2, ANKRD49, POLR3G, UBE2B, GPSM1, CHD1, APEX2, DIXDC1, POLB, E2F4, NEK3, LSM1, RMDN3, ODF4, UNG, RNLS, TSHZ1, KCNRG, FANCG, HEXB, RAD17, CBFB, MTX3, SNTB2, PARP1, NEFL, ASXL2, ANGPT2, REV1, SMIM19, ATRX, MAPK10, NDFIP2, DMAC1, BTBD7, LOXL2, CCNH, TNFRSF10C, GTF2H1, ESD, MDC1, ELF1, MAP3K1, FUT9, TRAPPC11, MIER2, HSD17B4, GABRG3, FCHO2, LMNB1, PMP22, XRCC6, NUP160, SMUG1, RAPGEF4, ARMCX2, CHEK2, EMC7, DCLRE1B, EMC4, POLH, FEN1, CSNK2A1, CCNB1, CCDC112, ANKRA2, FOCAD, NOP10, C2CD2L, DCUN1D5, MCPH1, MACROD2, BTG3, VDAC3, RAD54B, ATXN1, ADRA1A, RAD50, MAP2K3, PPP2R2A, CCDC25, RABGAP1, RAD18, MSH3, CCDC28A, MAP1B, GFM2, TUBGCP5, TPTE, EPHB2, USP47, KLHL9, GSR, MPDZ, LIG4, PTEN, PRSS2, DMBT1, RDM1, ADNP2, PER1, OCLN, HOMER1, SSBP2, NTHL1, ATP6V1F, ERCC2, VPS39, RPA4, FDXACB1, KMT2A, MGAM, NRIP1, TTC19, TDG, RPA3, POLK, SLC25A37, USP1, AP3S1, KANK1, WDR41, PLSCR3, NUDT12, DCTN6, ARHGEF10, XRCC3, SARAF, KDM6B, PCNA, CCDC125, ASMTL, IL13RA1, SAMSN1, AP3M2, DENND4C, SLC39A14, SIRAL1, SRFBP1, PRRC1, UGGT2, PPFIBP2, POLG, IPO5, ZNF516, APTX, SLC25A46, TBC1D20, HMBS, UBE2A, BDP1, UBE2N, FAM120B, ZNF106, MSANTD2, RAD51C, ZNF43, MSH6, MSH4, ADAMTSL3, GTF2H2, ENTPD4, ARHGEF28, ZPR1, ARHGEF6, ZNF100, POLI, AGRN, ALDH7A1, DPAGT1, DCTD, PDE4B, ZNF486, PPP2CB, STX8, LIG3, MAP2K4, TREX1, KLF13, PIBF1, CDCA2, SNRPN, SGCZ, GOLM2, EI24, ARGLU1, FER, KGD4, MIER3, GATA3, PLK2, FANCB, DMXL1, TJP1, EXO1, EFNA5, VPS26B, JMY, CBL, WNK1, TMEM218, TRIM16, CHD9, ZNF675, ITM2B, GNRH1, FBXO8, DPYSL2, DDB2, GTF2E2, RPA1, TENT2, CHEK1, RTF1, ITPKA, KIF13B, COG3, FAN1, TMEM161B, CCNDBP1, MRPS27, DUT, VPS11, RPS23, MTUS1, MED4, MARVELD2, RNF122, UBE2V2, MLH1, RGMB, CYFIP1, PLA2G4D, PGGT1B, ZNF12, ERI1, PPIP5K2, ATP9B, FNBP4, DMC1, MGA, NF1, FAM90A1, NIPA1, PSMD7, WWOX, TDP1, BACE1, UBR7, BHMT, RAD54L, CDKN2AIP, PALB2, PAFAH1B2, DARS1, TNFAIP8, NSMCE3, ATL3, ATP5MG, TOPBP1, ZNF608, MYOM2, GTF2H3, USP25, PNKP, ZNF431, CLK2, HMGCR, APEX1, TSLP, CHRNB1, MICU3, GIN1, FAM50B, MAPKBP1, ATP5F1A, CXorf66, DENND5A, BRCA1
